Gene lists read by software from the paper's tables and supplementary files (Rummagene). Names were converted to human gene symbols, whatever the organism studied; row order is not kept.

Genes (6): ANGPTL3, NPC1L1, PCSK9, APOC3, APOB, HMGCR
Column: 12672_2025_Article_2041.nxml-Table_1-Drug_targets

Genes (8): HMGCR, NPC1L1, ANGPTL3, LPL, LDLR, APOB, PCSK9, APOC3
Column: 12672_2025_2041_MOESM1_ESM.xlsx-Table_S13-Unnamed_1; 12672_2025_2041_MOESM1_ESM.xlsx-Table_S14-Unnamed_1; 12672_2025_2041_MOESM1_ESM.xlsx-Table_S15-Unnamed_1; 12672_2025_2041_MOESM1_ESM.xlsx-Table_S16-Unnamed_1

Genes (17): SULT1A1, IL10RB, CST5, CSF1, TNFSF11, IL10RA, CD5, NRTN, CCL25, TNF, IL5, IL18, NGF, AXIN1, CCL23, TNFSF10, ID1
Column: 12672_2025_2041_MOESM1_ESM.xlsx-Table_S20-Table_S20_Association_of_Gene_Replacement_HMGCR_Inhibitors_with_Risk_of_Inflammatory_Factor_Phenotypes

Genes (7): ID1, ADA, LIFR, OSM, FGF19, CSF1, IL17C
Column: 12672_2025_2041_MOESM1_ESM.xlsx-Table_S21-Table_S21_Association_of_Gene_Replacement_Inflammatory_Factor_Phenotypes_with_risk_of_breast_cancer

Paper: PMC11914663
